Gene lists read by software from the paper's tables and supplementary files (Rummagene). Names were converted to human gene symbols, whatever the organism studied; row order is not kept.

Genes (20): ARF1, ARF3, ARF4, ARF6, ARFRP1, ARL4C, ARL8A, ARL8B, RAB11A, RAB11B, RAB13, RAB21, RAB27A, RAB27B, RAB34, RAB35, RAB3B, RAB3D, RAB40B, RAB8A
Column: fcell-12-1350097.nxml-TABLE_1-Membrane_trafficking_pathways

Paper: PMC10963426
